Paper: PMC11257629 (part 2 of 4)
Source: Rummagene, which extracts columns of genes from supplementary tables. Genes are given as human symbols even where the study used another organism, and not in the table's order.

Column: media-8.xls-DEG_m6A_associated_gene-GREAT_version_4_0_4
Genes (2170): ABCC8 GPR39 RAMP1 EIF4A2 ATP5PF MAGED1 DICER1 COQ10B ADHFE1 CHMP2A IGF2 F3 SUSD5 SNRNP35 CCDC12 PTCD1 SMYD5 RGMA ASMT RDH14 DPF3 LDLR ZBTB7A HOOK2 UQCC2 TACC2 BEST1 AMD1 SLIRP FADS3 S100P NSUN7 OAS2 ZC3H13 GBP2 GRID1 EED AP3S2 ANPEP SDK2 CYP19A1 DVL3 PSPN MYH9 PLS3 IFT80 C11orf58 EP400 MAML1 DDX10 PUM1 ATP5F1A HAPLN3 TMSB4X S100A14 SVOPL RNF213 ZBTB22 RUFY1 GYS2 CCDC17 MTMR11 BKGD TRARG1 STS CALD1 AGO3 AKAP1 PRPH MSX2 CD96 MAL NDEL1 GNL2 EME1 HSP90AA1 NUDCD3 CIAO1 BAZ1B MASP2 XRCC6 SLC10A1 GNG12 ZBTB10 CDRT15L2 TENT5C NOP14 SPTAN1 GCNT2 ARMC9 ZNF326 TMEM265 APOL2 LRP2 PHIP FBXL14 NANS BCCIP PNRC2 PCDHA1 APOL6 ZBTB37 CEP68 NFE2L2 SYT1 JTB ARHGEF26 TNFRSF21 IFIT1 GTF3C3 WTIP TPRG1 CASP6 PDCD11 ASXL1 BAZ2A RANGAP1 PARP1 DOCK1 JMY SULF2 ZC3H18 AVIL NHERF2 DYNC1LI2 TANGO6 WWC1 SSB TCP10L MTERF4 LAS1L MANSC4 PRRG3 ZNF316 ZNF133 NCOA3 E2F5 MFGE8 RNASEL PHLDA1 LMNB2 ATG3 ZBED6 DSE MMS22L ACP6 CNOT2 PDHB EEF1G STX10 TMEM41B PAF1 LHFPL1 ASGR2 UQCC6 GAST ZC3H4 SFPQ ITFG2 TXNL4B SLC16A1 PMFBP1 MBNL2 FBXL18 KIF25 TSPAN3 ZSCAN21 CNOT12 ADAM22 DIAPH1 SDC3 PNISR VSIG4 NDUFS5 SLC45A3 CHRM2 APOO P2RY11 ITSN1 ADAMTS12 ROCK1 CENPE GLIPR1 DYNC2I2 PRAM1 PTBP3 ATAD2B CHADL RSF1 REP15 SF3A1 ZNF320 MDN1 SLC26A7 GOLT1A FLNB DNMT3B ITLN2 TFPT DHX36 ELAVL3 EFHD1 HNRNPF HSPA4 VLDLR DYNLRB1 EIF3A MEI1 CDH1 EBNA1BP2 KDM5C KCNN1 NEMF CYB5D2 ANK2 CHRM1 FYB1 MGAT1 BRD4 CYB5R3 VGLL1 RAP2A CCDC25 ARHGAP8 PXK CYRIA PBRM1 CREBBP APBB2 H3-3A TNFRSF10B DYNLL2 TMUB1 EPCAM BCL9L FREM2 LY6E HOMER1 TMEM39B PCNP DESI1 FLOT1 TAFA3 MAPK11 UBXN6 PLXNA2 MRFAP1 BCLAF3 MYB SGSM2 RPS14 RICTOR CCN1 CEACAM19 ZRANB3 PILRA ESF1 NTMT1 ZBTB2 PHF3 CILP2 TBL1X ARHGEF38 CERS5 RIGI ATP5PO SYAP1 ERC1 SLC35F3 UACA SART3 IREB2 ZBTB7C SERINC1 AFDN PMVK TRIM44 SNORC HSF2 NUB1 PYGM SLC5A3 TMPRSS11B PRP4K INO80E TNS3 PRPF38B ZNF600 LRSAM1 GAS2L1 TBCA DROSHA PITRM1 MAP3K15 CPZ PDE6D TWSG1 SLC35H1 ZNF691 ZNF888 CHTOP SULT6B1 SNRPF PHF1 ZSWIM4 MYH10 PSME3IP1 SLC16A5 CBX1 CSNK2A1 ARHGAP21 BBX GATAD2A MICOS13 ATRX EIF2S3 CEP295 GPR143 NFE2L1 XBP1 SAP18 TSSK6 ZC3H15 NKAPD1 EIF2B1 CHFR ZNF778 KNOP1 FGFR1 PSTPIP2 NAP1L4 ZMYND11 GSK3B ANKRD50 ATP6V1D SMC5 PES1 GSE1 RACK1 TIGD1 KAT6A DNAJC14 C14orf119 FMNL2 GBX2 ERVW-1 FAF2 LAMC2 NANOS1 HNRNPM RDX DNAJC8 MEX3C MSN AKT2 ALG6 PEG3 HTR1D ZNF160 GARIN1B EPB41L3 RGS6 KCTD3 PPP1R15B PFN4 SULT2B1 PHOSPHO1 OR4D1 PSD4 PPP2R5E ELF1 TCERG1 CTBS PBXIP1 SAP25 RPS20 TRPC1 TM7SF3 PLEKHA7 ASGR1 ELF4 GTF2F1 MUC20 SRRM4 PLEC ZNF114 ARID4B PASD1 BIRC2 TPM1 WDR43 RBM20 GATA3 AFAP1L1 TRIM28 JRKL ABCA13 EIF2AK4 BARHL2 DLX4 HOMEZ MAP7D1 CCDC93 PALS1 DERL2 STAU1 RAP2C PLCXD3 CCDC124 LDHB CPNE1 SYF2 AGBL3 GNG10 NAT10 PIP4K2A CFDP1 TUBA1B ARHGAP11A SF1 SLC7A8 SLC5A1 GPR151 AK2 ISM2 TRAPPC9 MAFK SP140L RANBP2 BEAN1 ZNF468 ARF6 BDP1 CD2AP TGFB2 HNRNPC RAP2B RNF145 FERMT3 RNF168 MYLK3 NLRP7 MRPL23 FOXD4L4 DDX3X RAD23B ZFYVE9 USP8 EBF1 GM2A SH3BP5 GRIA3 DDX21 GLYATL3 TRABD2A ASB7 METTL21C AP1S2 CLTC TRIM26 SUPT5H SEC62 MPRIP ZNF652 ZC3H10 BCAR1 PSMA7 ATAD5 VCP PALM3 DYNC2I1 KPNB1 HEXIM2 RAD23A SYNCRIP ARL9 HTATSF1 SND1 COX6C KMT2A KIFBP LIN9 UBXN7 ACBD3 NOL10 TNPO3 BYSL SPATA31E1 PWWP2A FGFR1OP2 KTN1 IGF2R MAST4 ZMYM1 LYN CYP26B1 ARHGEF17 LYRM2 AFTPH DCAF6 RAB31 CEP95 IMPG1 USP20 CCDC38 NCOR2 GPX3 DIP2A IMP4 LDLRAD3 SLAIN2 RUNX3 CYRIB LASP1 RBM27 LRRC59 BLOC1S6 SCAF4 RSPH4A LASP1NB FAXDC2 EIF4G3 PSMD14 C19orf53 MCCC2 RBM5 SOX5 HMGN3 SLC16A14 NACC1 SUSD1 CPM PHRF1 TASOR2 C5orf24 PLEKHG7 NDFIP2 RPS6 IQGAP1 ENOSF1 JMJD7 HSH2D KCNE2 MSH2 ITPRIPL2 CEBPE ZG16B SLK TOP1 CDH5 ZCRB1 HNRNPAB SPACA7 HSP90B1 CDC34 RANBP6 FBLN2 PDCD7 BBOX1 ZNF143 GRHL1 LIN28A SYTL3 GNAS SCGB1A1 NAA25 DNAJB5 ZC3H12B UBAP2 LINS1 RAB20 VMP1 ODC1 FGF16 LUC7L3 RPLP2 ISCA1 ARL8B TRIM25 TRIM41 MATR3 NKX2-5 CHM PSEN1 TCAF1 KLF11 DEFB115 ANK1 RPS11 TAF3 SPRY1 CAMSAP2 POLR3G FSTL4 PIAS4 PTAFR PRG4 LMO4 RASSF10 EMILIN3 MAN1A2 CCAR1 TIMM50 ZNF513 MIIP ENO3 PPP1R9A MNMIP1 OPHN1 PBDC1 NFS1 NOP56 KANK4 TMEM242 TKT SNX14 SLC52A1 KCNS3 RSAD2 DDX27 A4GALT CSTA TIMM17B STEAP1B IGFL2 ADAMTS6 SPATA3 KCNJ6 LNX1 TSNAXIP1 MTCL2 TPT1 DNM1L CDV3 FAP HSPA12A IFIH1 CSGALNACT1 TNF TNFSF11 CNTF RILPL1 FAM53A DHRS9 RAB12 SEMA3F YBX1 OS9 PNMA1 TTC8 CA13 BCL2L2-PABPN1 CRTC3 ZRSR2 CD34 GTPBP4 TRIM6-TRIM34 ZNHIT6 SURF6 MRPS5 LRCH4 ZFAT SLC2A1 VIP DNAH6 ANKHD1-EIF4EBP3 NAB2 PACSIN2 ANP32A SH2D4A ARID3A ARF1 ADAT1 CCDC43 C1orf35 ETNK2 HMX1 ANKRD44 CREB1 TAF15 TARS1 HDAC4 PAXBP1 EIF2S1 OAS3 AKAP13 P2RY6 SP110 SGPP1 DIP2C SYN3 PROSER2 SPATA16 UBR5 ZNF841 PLCG1 SUMF2 CALML5 C17orf78 SCYL1 NYX BEST2 KCNK9 FAM131A HMGN1 REST SLC25A46 MINDY2 BRWD3 EIF2B4 TNIP2 EML6 PAWR CLN3 ENPEP TCF7L2 RBM25 SPEF1 SPAG7 QNG1 EWSR1 SRSF5 LAMP1 NUP62 ZNF835 TMF1 GZMM PHYKPL OAZ1 CHRNE MYC GOLGB1 CHD7 CBX3 SNRPB TPBGL MED20 EEF2 SMARCA4 PARP2 RBMS2 ZNF852 SHANK2 ST14 NUCLEOLIN ZNF619 LRRC4 F2 GRAMD2A ZNRF4 ZNF697 NIBAN2 RRP15 KRABD2 CARD11 CDH6 CYP4F2 SZT2 KLHL25 ABCF1 HNRNPA1 APLNR STC2 TYMS PROCA1 SPRY2 SLC15A3 CRTAP GLO1 OPRD1 YWHAE EFNB2 FAM209A MED12L AGAP2 TPM2 AP3D1 FTL ZNF565 VSIG10 TENM3 RAB40A GZF1 CDC26 MYBBP1A WARS2 FREM3 ENO1 CCDC88C DDX51 ADORA2B PLD6 PTPRE ELOVL5 PSME1 ARFGAP3 IL4I1 SPMIP6 TSFM STIP1 DNALI1 GAL3ST1 AHNAK SLC51A FKBP8 IFIT3 TNRC6C OR5AU1 NPM1 GADD45A BHLHE41 MAP4K4 CTBP2 ETF1 PPARGC1A ILRUN SERTAD2 ZNF445 HPF1 CPSF4L SMC1A LBR MINK1 MIDEAS CHCHD7 UFSP1 SNAPC3 ABCD3 FTH1 FBLN1 SLC25A6 HNRNPK CHD2 LYSMD3 PDHX TIPE3 CCNE1 OPTN TPM4 HIKESHI TERT NPS GSPT2 HSD17B10 TTC1 KIF13A GTF3C6 MOV10 ERVV-2 CHRNA9 RPL26 NSG2 GPX2 DAPL1 DHCR7 KLHL29 CANX MRPS14 ABCC5 CD74 SPECC1 HEATR9 CLCN3 RBM34 ZFP14 DNAJC25-GNG10 TCEAL9 P4HTM CEP170B UBXN4 NDUFV3 IL17C N4BP2L2 FZD6 PKM SNED1 DYSF SET PCNT EPPK1 STAC2 MAP3K9 RHOBTB2 UBE2H KHDRBS1 TLE3 RPL23 DPRX SSX2IP DDX46 PRKCZ ZNF611 BRCA2 CRIM1 ATP5IF1 ZNFX1 FOXD4L5 FAM9C ELL GINS2 SSRP1 BEX3 LMBR1L SETD2 GNPTG TINAGL1 RMDN3 NDUFB7 SLC10A4 CSNK1G2 CDH22 ARID1B SPMIP9 SYNE2 TECR NAPRT SRSF3 SMARCA2 MAML2 MAP1A IL6 MMP19 YTHDC1 HSPA5 CLDN19 WSB1 NSD2 SNX17 BBLN RPAP1 IFI6 ARL15 ITGB3BP PTMA MIA2 KLF9 DHX15 RNF44 NKX1-1 LAMB1 RSL1D1 TUFT1 PSAP APOL4 FUT8 APOD GPM6B FRMPD2 ZCCHC13 TSPO CEP162 RERG NCR3LG1 DDX5 PTPA DCTN1 CTAGE6 YARS2 PDXK NPAS3 IFIT2 IWS1 CLNS1A MDP1 DGKE NET1 SF3A3 TSC2 CLMP CDK9 RAB11FIP1 PCGF3 MDM2 PELP1 GFM2 SDR16C5 RASSF3 RBMXL1 DGKZ CTHRC1 PTPRM SPNS2 RFC4 CTAGE1 SKA2 SPTY2D1 OPN1SW TAB3 RAB8A SMAD2 ANP32E DAPK3 BCAT1 SH3KBP1 ARFGAP2 CPNE2 SLAIN1 TSPYL1 CTNNBL1 SP100 VPREB1 PCYT1A PAIP2 CRISPLD2 PFKP GATA2 CKAP5 CUL4A PPP1R12A CXCR5 PNN TRIM8 SF3B1 ZCCHC9 HSP90AB1 HCLS1 HDAC7 VIPR2 BTBD2 CWC25 SLC5A11 FAM194C TMEM128 IPO7 TXNRD1 TEFM XAGE2 APOL5 MED29 PSMD7 SUMO3 FBXO5 SNTG2 SETD5 COTL1 STOX1 RBM44 ZNF462 ARFGEF2 MYO1D USP44 LSM3 DOCK9 PPP1R10 PCARE OR10H1 BATF TCEAL8 ASPA SIAH3 THOC1 IL17F RASSF4 CBX5 HNRNPD KRT78 NUP210L LYPLAL1 FOXN3 IFIT1B PSPC1 RPS24 PHLDA2 LCT BCAR3 SLC35B2 VIPAS39 NOP2 FASTK KLF6 CUL1 APP SFT2D3 ARID2 LHFPL4 HSPA2 TRAP1 DNAJB8 SMARCA5 NEK9 PSMA4 AMOT CD44 GNL3 TSLP CDKL2 MAN2C1 RAB3GAP1 RHOU AP3B1 RNPEP TIMP3 CTTN TUBA1C PPP1R27 ITSN2 ALAD NR6A1 AP3M1 INSIG1 EIF3G MTMR12 ANO7 MISFA BOD1L1 ETFDH TXNDC12 PELI2 EGLN3 CORO2A TRIM59 BCL6 POLR2F MYOC SIN3A FSCN2 ILF3 PDIA4 THAP11 FBXO28 SCML4 NR4A1 ATAT1 CLPTM1L NUCB2 CD47 CHAF1A TMSB10 ZSWIM9 SRSF11 RPA4 TSR3 CCND1 SNX31 PPIP5K1 BMP7 TOB1 KIF3B PROK2 SNX10 PRKAR1B TRIM24 VAPB NCKIPSD PUS7 TBX18 GPR161 ALOX15 NACA ZNF292 CLSTN1 ZNF638 ZNF708 FPGS EIF4G1 CAMK2B ZNF331 BCORL1 NPM3 DDX17 UPF2 SRRT TARDBP ACTN4 CALM3 OSBPL3 AGAP3 CCDC150 SOX4 IGFL1 SF3B2 THRAP3 CSPG5 CCDC117 SNX24 TENT5D GPT2 CARS1 EID3 GOLGA4 PHPT1 RBM17 BMS1 MFN2 ACOT12 KDM4A MZT2A WNK1 HMGXB4 GSC CIZ1 PSMC1 UBN1 DLG5 PPP4R1 GPR160 TNIP1 DDX55 BHLHE40 TTR TMEM256 C9orf43 GPATCH2 UBA2 HYI HLA-DOA FBXO11 SPAG6 GLS METAP2 EEA1 TTC19 ECT2 TUT7 CTNND1 NSRP1 ZNF83 EIF4EBP3 SOX13 CMTM6 FRMD8 SMUG1 PJA2 STPG4 RAD51B ATP1B3 SARNP NUP153 CNN1 HAO2 CSE1L SMARCC2 AK6 GSDME FGF18 NLRP12 FEZ2 RABEPK VSIR PEBP1 USF1 PKN3 RET ZBTB42 PPP4R3A WNT10A PRADC1 GIGYF2 DHDH SPACA6 P4HB OGA RAB1A TMEFF1 CHD6 CDH10 GATA6 LY6L NR5A1 NELFA EPB41L2 CLU LIMS1 WDR33 EMC9 IL12RB2 GJA5 LCMT1 MACF1 ZFX WAPL NDUFA2 KCNJ13 STAT1 F11R USP50 CCDC182 TMEM132A SCARA3 LEP QTRT1 CORO2B KCTD4 SDC4 PEX1 RTCB HACD4 TBC1D32 PTPRO LYAR MGA CFAP298-TCP10L ADAMTS10 HP1BP3 NDUFAF7 RAD54L ZBTB17 KIF21A FILIP1L PRR7 PSIP1 BDH2 PLEKHA4 TYK2 KCNK1 MLANA OSGIN2 TMEM200B PLEK2 DNASE1L3 ENPP6 PAX8 AAK1 YWHAZ PRDM2 BSX TCEAL3 HNRNPR CYP20A1 CENPQ RABL6 VPS13B ODAD1 CSF3 PXT1 FGR CACNB3 GPI CRK TXNDC2 MRPS35 UPF3A CCDC174 SMC3 DNTTIP2 PTN DENND5A FGF8 PLPP1 PCOLCE2 JCAD MYCN IL6ST PNKD METTL5 ARHGAP45 TRPV3 TRIP12 SNRNP70 PTGER3 ARL3 SERINC4 TPP2 IL2RG PILRB OAS1 FOXJ2 ZNF629 ADCYAP1 PGRMC2 EIF5B BRWD1 ANKRD11 MYL12B HUWE1 CLEC16A DNAJC15 TOPBP1 ANO6 GXYLT1 THOC2 MSANTD3-TMEFF1 TRIM21 CIBAR2 FANCB ZBTB14 TBX2 TGM6 CA9 CTSL IRF7 SLC6A13 NFU1 GPR171 JADE1 EZR CHMP4A IL4 DLGAP2 DGAT2L6 VCPKMT SLC2A14 CALM2 IRAG2 PHOSPHO2 ZHX1 PSMD1 RNF227 RNF214 H2BC5 CHD8 BACE1 SMARCE1 KRR1 RAB43 IGBP1 MCM3 NDUFS4 VTI1A PDK2 TMEM25 ATXN10 MPHOSPH10 RARA MAGEE1 RBPJL FOXI3 NVL ARHGAP11B MAD1L1 PPME1 CPEB4 PEG10 COLEC12 POLE3 EIF4G2 CMTM4 IRF2 ZFP36L1 ANKRD13C PLOD2 TBC1D2 MYLK2 HHEX YBX3 SEC63 KIAA1217 PRRC2C LAMC1 ASAP1 AGO1 DNAJA1 MAX MICAL1 TIMP4 KCNE5 ST3GAL1 FICD PTTG1IP SACK1A SPINT1 UFL1 SOD1 VPS35L TIMM13 RAD51 LUC7L NUDCD1 CYP2C18 IQSEC2 AAMP SH3BP4 ABCB9 TAOK1 HELLS SGSM3 PIH1D2 SPACA4 FAAP100 CREB3 CELSR2 PHGDH DHX16 SPAG9 GCSH SP6 PLEKHO1 GDPD2 RBM39 FNDC7 AEBP2 ZC3H12C CDK5RAP2 CDC42BPG NAPB TPR RIMKLB WDR55 KHDRBS3 MED6 ZRANB2 MEAK7 TMX4 ZFHX3 DDX18 DDX47 LACTB LTK VPS33A KANK2 C9orf78 ZNF280B GSPT1 MBNL3 JDP2 AK5 AHI1 GDI2 PPP1R9B KIF3A TRIML2 SNRPE KARS1 GOLM2 NFAT5 TGIF1 HSPBAP1 P4HA3 LTO1 CDH9 KLHL32 PBLD NBN ABLIM2 TOM1 PRKCSH IDI2 COX20 PPP1R15A PPID ISY1 MIS12 GYS1 GPRC5A TP53BP2 GPATCH4 ENDOV CTDSPL2 GALNT7 LARP1B SNW1 TTC9C HDHD3 SDF2 SLC2A9 KIF1C TUBGCP3 RETREG1 SLC44A4 SUPT16H ACSBG2 CWC15 ABTB2 WSB2 WNT7A ZNF836 DNAJB6 PDHA1 SERINC2 LGR4 SMU1 LIMA1 BTBD9 ST13 AHSA1 STYK1 CACYBP BCO1 MTDH GAB2 UBE2R2 PA2G4 KANTR DENND4C AUNIP PGF DEGS1 GPR25 USP22 ZC2HC1B HMGB2 COQ3 SH3RF1 XAGE1A AGTR2 IZUMO4 NKX3-2 IFI27L1 AGXT2 CCDC125 RUVBL2 TMEM40 RALA IL38 KCNK2 RBM6 BMP6 RNF144A MCM10 PRRT2 NECTIN3 RBM28 LIN7B VCL AATF OVCH2 CPLX1 NUDT1 PNPLA2 RALBP1 RALB TMEM160 TP53TG3D TPX2 CDC6 RGS16 GBP1 LAG3 SRP14 RPL41 TBR1 PHF8 PFKFB3 QKI MYBPHL CMSS1 GDF11 LIPC EXOC6B DDX42 C11orf87 ZMAT2 PSMD3 CBR4 LAMA5 ERLIN2 TCEAL4 FOCAD PRPF4 XRCC3 SNRNP48 GCAT SP3 ADGRF1 GK ESR2 DLX3 MEN1 VAMP8 ERP29 EZH2 UQCC3 SLC6A12 GCM1 PHF14 HEXIM1 OTP STAT6 EHMT2 TRIM34 PALM2AKAP2 GPS2 UROS NOM1 PRL PTPN6 SLC75A1 FXYD4 DNAJC21 PLXNB2 SAMHD1 SHTN1 FBL STK38 FZD9 SUDS3 AQP8 LDLRAP1 SOCS1 PVR SVIL FRG1 BTBD16 COL17A1 CDC42EP4 LYZL1 SYT17 CLVS1 CALU CALHM2 RAD52 ZFR LRPAP1 IFIT5 VSTM2L CCNI NAP1L1 ZNF605 HIC2 KIF4A DBN1 TPM3 GLRA2 TSR1 MYO6 ZNF783 KCNMB4 THOC5 SYNJ1 NRDC RPGRIP1 ZNF777 BEX4 EOGT INHBB DYNC1H1 KDELR3 SPC24 DSG2 ZRANB1 TRIP13 DSP LETM2 DRICH1 ITCH IRF5 PARL ZFAND3 EDNRB NR1I2 TBX4 RPS6KL1 TFAP2C HTR2B PITX1 SRA1 AQP9 AGAP1 FOXO4 HAO1 TMED10 PCDHGC5 MAPRE1 VPS26C RYBP MAP7 HYKK TBKBP1 APCDD1L WDR1 ITGA2B KAZN COL4A2 ZNF12 SLC25A17 PDE6C PSMC5 ITIH5 PTGES3 CWC27 UBE2Q2 ITPR3 PABPN1 KRT8 SLC25A15 KRT18 MARK3 HBQ1 LSM14A TAOK3 FAAP20 RPL14 GNA12 MPHOSPH8 HDLBP A2ML1 PHEX SNX8 KIFC1 PCP2 BASP1 GPATCH8 CREB3L1 PPARG CELSR3 SNRNP200 YTHDF2 CYB5R2 WDR12 GCC2 PAIP2B ALKAL2 PLPBP MSI2 RGL4 BRD2 LRRFIP1 TEAD1 NASP CPNE8 L1TD1 WFIKKN2 KHSRP MFAP1 C19orf47 ZNF431 EPHX2 APOL1 APLP2 ESRRG ZKSCAN1 ATF6 RNF40 PPIG IL36RN UFM1 LOXL2 SLC22A1 CLSPN DHDDS GRPEL2 RBM47 ENTREP2 ARL6IP6 ABO SAFB ST7L CD2BP2 LRRC41 TUBA3E SLC3A2 CCR7 MGLL STXBP2 DVL2 RNF19B ZNF267 TFDP2 ANP32B SRSF4 TNRC6A KCNMA1 TRMT10C TUBGCP4 DCTD LAPTM4B GDPD4 XRN2 ITGA2 EPHX3 LMNA SEMA4A ZNF704 OTUD6B PPL IER3 HOXC4 AFAP1 RRP1B RPS21 GCNT7 FN3K NELFCD OXSR1 WDR18 SLC25A40 DYRK1B ECI2 NRF1 MTREX YAP1 HNRNPUL2 RNF212B B3GNT7 UBXN1 HAP1 MCUB GRWD1 LARP1 BMI1 ASMTL SLC2A3 UQCRB KLC1 PUS3 SNX2 NLGN2 CPLANE1 ITGB1 DNAJA2 DDX24 NUCB1 SRSF10 ACO1 SREK1 PPP1R36 DEPP1 POF1B HMGB3 PABPC1 PHF21B ABTB1 RAB11FIP2 RPL19 KLF4 AMOTL1 TPO ACSL4 ITGB1BP2 AGAP9 PRSS22 G3BP2 OFD1 UBE2K NCF2 OLA1 EIF2B5 YAF2 SMARCC1 CDK5R1 SRPK2 SCUBE2 ARL4C RTN4 MYL6 HYLS1 DDX23 DYNC1LI1 CLIP1 HNRNPU ELOF1 USH1C BTLA KDM5A ACTB CAPN12 REEP2 KSR1 ANKRD12 TBC1D10A PKNOX1 USP10 INPP5B ABHD15 OSBPL9 FER DLD IDH3B REV1 SNAPIN PRKCD SMIM8 C19orf33 CAB39 USP35 FN3KRP GNS KPNA4 MRPL19 MYO18A PSRC1 STRBP KLHDC2 MYO7A RFPL3 MRPL24 IQSEC3 PIK3CD RRM2B IL1R2 GP6 TMEM184A ANKFY1 TMEM18 LARP7 FRA10AC1 BTN1A1 APOBR FKBP4 LUC7L2 ZZZ3 PROC GPX1 C6 LGALS9B HSPA8 INPP5F NQO1 RWDD1 DNER TDRP CCDC47 TSACC NKX2-4 PTGIR TSPY1 TJP1 SPEN HSPA9 BRF2 C4orf33 TMEM191C KAT14 TACC1 GPR50 SLC22A17 NFE2L3 CHRNA5 ILK SLC48A1 ZC3H7A TXLNG ARRB1 BCLAF1 GDF6 MOCS2 PRIM2 SQOR VAMP5 LY6H FADS2 ATG101 TAF10 HNRNPH1 PKP4 CHST11 CNBP USH2A GBP3 DOK7 TXN RHEB ITGAV TTC3 OTUD7B CTR9 TOMM20L AKAP17A CHAMP1 DNMT1 FOSL2 ARMC7 EPC1 MYO10 C1orf216 POU4F3 PTPRF IL31RA BIRC3 PDZRN4 SRP72 AR MACO1 TASP1 PQBP1 FBXO22 MAPKBP1 CHIC1 SLC36A3 TMC1 PDGFA SAT1 GPHN MLLT1 NRDE2 NUCKS1 PEAK1 RAF1 AKAP12 PPP4C HNRNPA2B1 HDIP1 ARGLU1 MEIOC TTLL12 MDC1 NPIPB15 HNRNPA3 GCFC2 SS18L1 RERE VHLL CDK13 SMG7 SERBP1 VCX ITIH2 KIF11 PLXNA3 SCRN2 C22orf23 BTN2A1 MKI67 YWHAH CARD8 OR2Y1 NIPBL EMX2 IL9R SLC22A13 NRM RHOV PARP14 UBAC2 HTR5A KDM3B EIF5 R3HCC1 SSU72L1 TLCD2 PAK1IP1 CPSF4 OLFML2B ANXA8 HSPE1 SLTM POLR2B CCNJ EDAR TRIM15 ARID4A SPTBN1 KLRG2 RUFY2 RRS1 UTP3 LPP CENPF CHD3 ZFAND5 IFFO1 NES MCMBP MIX23 TRIM37 POLR2E CDC37 FHL5 SMLR1 UBE2F WNT6 TIMM17A RHOC RFLNA PIP4K2B TSTD1 VEGFA ZNF488 PALLD PACS1 ZBTB24 GSTCD TP53BP1 NAXE FAM50A BCAN RNF4 IL27RA THSD7A NDUFA10 ENAH SMS MSH6 SAFB2 MAP7D2 RASSF8 CDH24 UPP1 SLC6A4 RARS1

Column: media-9.xls-1694_fRIP_m6A_Common_genes-1694_fRIP_m6A_Common_genes; media-12.xls-1694_fRIP-m6A_genes-1694_fRIP_m6A
Genes (1675): C14orf119 DIAPH1 SPRY2 NPM1 PKN3 INO80E SMARCA5 IQGAP1 BKGD VPS26C SRA1 MYB RPAP1 LMNA DPF3 PSPN IGFL1 DNASE1L3 AAMP ECI2 SPEN CPNE1 PLS3 CALU EPHX3 GSK3B HCLS1 NDUFAF7 GPATCH4 HTR2B RUFY1 CD34 LRRFIP1 FADS3 GDF11 DNMT3B EIF5B ARHGAP11A DLD SPAG9 THOC5 BDP1 MAP3K15 BOD1L1 TDRP MBNL2 EOGT DCTD SRRT KLC1 PCYT1A KIFC1 ACTN4 KRT18 ZRANB3 SF3B1 NRF1 HSF2 RHOBTB2 KLF6 CMTM6 OPN1SW FLOT1 IFT80 GOLGB1 CCDC12 KRR1 NSG2 CTNNBL1 DVL3 MAGED1 WDR55 QNG1 ZNF12 IRF7 LETM2 GPR151 MDN1 METTL21C SLTM SMYD5 MGAT1 CEP95 BBOX1 MEIOC RABEPK SOCS1 NSD2 REEP2 PAWR INSIG1 CHD2 PALM3 SUSD1 TRPC1 ODAD1 TPBGL RABL6 FTL SPINT1 LPP OPRD1 OR2Y1 ILK SPECC1 DICER1 TUT7 PSRC1 NDUFA10 LSM3 SRSF11 NFU1 STIP1 SP6 MTMR12 SFPQ PRDM2 TACC1 RIMKLB NDUFV3 DYNC2I2 CWC25 FRMPD2 KIF11 IL6 SCRN2 DENND4C ATP1B3 RHOV SMC1A DVL2 BRCA2 ZNF611 ZNHIT6 DNAJC21 GLRA2 PSMD1 EGLN3 TRIP12 PSMD3 SET MYL6 YTHDC1 DDX23 UBAP2 PRIM2 NPS EIF2S3 TENM3 TLCD2 KLF11 SYNJ1 PDHA1 TRIM6-TRIM34 CRISPLD2 ST14 TARDBP LMNB2 ZNF280B SDC3 PPP1R36 ZFX CHST11 ZG16B PDCD11 KMT2A PSEN1 ANKFY1 KRABD2 RPS20 FGFR1 CCDC125 SNX17 RILPL1 EPB41L2 USH2A EP400 COQ3 NUP210L PITRM1 SLC5A3 SLC35F3 ADAM22 MGA CREBBP PTTG1IP CDH24 FASTK TKT USP22 SLC35B2 ATP5IF1 OFD1 SVIL MDM2 TAFA3 TASOR2 DNAJB6 SLC35H1 RHOC TPT1 NUB1 ZNF841 CFAP298-TCP10L ZNF629 BTN1A1 SOX13 STXBP2 UFL1 VSTM2L LSM14A MED29 SLAIN2 DYRK1B CUL4A ABTB1 RNF4 CHRNE DCAF6 PTPN6 ZNF488 CYP2C18 TRIM41 TMPRSS11B SNRNP35 WDR33 KHDRBS3 RMDN3 MCCC2 TMEM265 HTR1D HSPA9 FKBP8 ITGA2 TSPAN3 PHF8 LY6E ZFYVE9 ZNF708 TMUB1 CHD3 NR4A1 STX10 PPP2R5E IZUMO4 SNX10 ZC3H4 CLU GALNT7 CNN1 IDH3B ERVV-2 ZNF431 GPS2 APOD APOL1 COX6C PHRF1 GSPT1 DBN1 DNAJB5 DHX15 GCNT7 PLXNA2 FOXJ2 OR5AU1 NUDT1 ZNF83 RAB40A RPS11 NELFCD PPP4R1 BEST2 RALBP1 MLANA APOL2 AFTPH GINS2 MIA2 CLCN3 PLEKHA7 RUNX3 PSMD7 TECR GPR171 WDR18 VPREB1 C17orf78 MOCS2 CPLANE1 VPS13B PSMC5 SLAIN1 TANGO6 PNRC2 GATA2 FSTL4 DLGAP2 NKX2-4 NFE2L3 TEAD1 ANK1 SYNE2 TXLNG PLXNB2 TTC9C PSMA4 SF3B2 MMP19 DYNLRB1 ESRRG ZSWIM4 CIAO1 NRDE2 TSTD1 TBC1D10A ATG101 RALA ZMAT2 P4HB MPHOSPH10 EIF2AK4 SART3 CAPN12 SNX2 ENOSF1 STEAP1B ITSN1 HSPA2 NDUFA2 BRD2 SMG7 GXYLT1 BACE1 ARHGAP45 KRT8 ARHGAP8 NPIPB15 TMSB10 SLC75A1 TRIM59 SRPK2 RPGRIP1 CTTN GPT2 TTC19 TNPO3 RNF213 RBM5 GPX3 PGRMC2 PDK2 FAF2 TOP1 FOXD4L4 PTPRM PKM TCEAL9 GATA3 MYBBP1A CCDC93 ASMT AMOTL1 CEP68 ZNF320 JADE1 JRKL RAB1A APOL4 DDX18 DSG2 REP15 PHF1 FRMD8 OPTN TRIM26 CBX5 KHSRP UBR5 CREB3 ARHGEF17 COTL1 GZMM PAXBP1 TMEM25 ZSCAN21 BTBD2 AMD1 PIAS4 PSD4 XBP1 GCSH ARID4B DNMT1 NKX3-2 PUM1 GADD45A HOOK2 SH3RF1 LRP2 PCNP DGKZ CWC15 MAPRE1 ALAD HNRNPH1 RASSF10 ZNF267 LUC7L SF3A1 ABHD15 SUPT5H IWS1 PNPLA2 APLP2 PTGIR DAPK3 HNRNPA3 CDH9 MSH6 AKT2 DLX4 KLF4 DROSHA ENAH ASGR1 C22orf23 PLD6 HEXIM2 NRDC ECT2 FERMT3 ZCCHC13 ATAD2B GYS1 LAMA5 ZBTB17 CHD7 CHMP4A H2BC5 TTC3 CTAGE1 MAP3K9 ERLIN2 ZNF888 SLC16A5 DDX3X FBXO11 MEN1 CLEC16A ZNF513 IFI6 TACC2 RUFY2 CHAF1A GDPD2 NCKIPSD NLRP12 CCNE1 EMC9 TUBA1B APOBR FZD6 ASMTL RNPEP ZC3H7A REV1 UBE2R2 SAFB2 ARF6 UQCC6 ZBTB2 RFLNA ZNF160 BCAR1 PABPC1 ATAT1 CYB5R2 TBR1 ANXA8 HNRNPR SLC2A14 NOP14 UBXN1 TNF PFKP NUCLEOLIN PHLDA2 TSR3 PRKCSH EME1 MBNL3 AQP8 AUNIP TEFM GPX1 ST3GAL1 ACTB MAP7D1 GRIA3 ZZZ3 HMGB2 PDE6C OS9 LGR4 SPRY1 EFNB2 PSMA7 SYTL3 BEST1 MSX2 DDX24 HNRNPM GDI2 SPMIP9 NANOS1 GCFC2 TM7SF3 SYNCRIP SMLR1 MATR3 AP3D1 THAP11 LARP7 RNF19B HP1BP3 MAML2 SLC25A6 TRIM34 TIMM50 SYN3 CLPTM1L PNMA1 LDLRAP1 GTF3C6 CYB5D2 SRRM4 PDHB PPP4R3A RET ARL6IP6 TINAGL1 NOP56 SCUBE2 PTPRE YWHAH KCNK9 NELFA ZFAND5 PABPN1 FICD SLC5A11 KANTR P2RY11 CYRIA NET1 MYO10 MAN2C1 LAMC2 CDH10 IPO7 ITPR3 TTLL12 GCM1 HEXIM1 FGR SHANK2 ITSN2 CLVS1 SPTAN1 MRPL19 DDX51 FAAP100 SUMO3 USP44 SMARCC2 DNAJC14 NACA TJP1 TNIP1 ZFR TARS1 PCNT SREK1 AGTR2 HSPA4 UPP1 RNASEL CHMP2A SETD2 CXCR5 CORO2A TCP10L RNF212B NRM TFDP2 BCAR3 ERVW-1 SND1 DDX46 GPR143 YARS2 EIF4G2 PPIP5K1 GTPBP4 VTI1A SNAPIN KLRG2 RASSF3 DDX10 MAFK GSC AHNAK VCX ISCA1 BIRC2 AKAP13 ITCH SGSM3 PGF MICOS13 KPNB1 SH3BP4 NAT10 MYO6 BRWD1 APOO RPL19 HNRNPD THRAP3 AKAP1 SLC51A SS18L1 CARD11 TMEM184A CEP170B SAT1 TUBGCP3 MYH9 LGALS9B ENO3 EML6 MYCN XRN2 KIF3A FGF18 SULT2B1 DIP2A CHRNA9 ENPEP TNIP2 LY6L PARP14 SF3A3 NASP ESR2 TPM4 LRSAM1 CPNE8 NYX RNF40 LINS1 CRK PTPRO SLC22A17 ARL9 SPC24 MARK3 PHF14 PSME3IP1 LRRC41 TSACC VPS35L TNRC6C ARID4A PROC TBL1X SLC2A1 CCDC150 GDPD4 S100P EDNRB MCM3 BARHL2 MYO1D SIN3A KCTD3 IL17C AGO1 SEMA3F KLF9 YWHAZ DEPP1 ACSL4 TYK2 SLC15A3 PKP4 CDC37 EIF4A2 TAOK3 CCN1 TMEM200B TERT ATP5F1A GAS2L1 CMTM4 CTSL RANBP6 SLC22A1 SDF2 DNAH6 ITFG2 TPP2 ELL ANKRD44 SOD1 EZH2 DNAJC8 VCP CERS5 FN3K KIF25 RPS21 C5orf24 TYMS RBM28 DIP2C SFT2D3 PROCA1 DDX5 ABCF1 RAF1 MAN1A2 ARID3A PTMA MRPS5 F2 PAIP2B SNRPE GPHN CPLX1 CA13 P2RY6 KDM5C CLN3 TMEM256 EZR C19orf53 PES1 PRADC1 ABTB2 UROS ZHX1 GPATCH2 METTL5 TAF10 SGPP1 WDR1 COL4A2 RICTOR KIF1C PCGF3 RNF214 B3GNT7 HNRNPAB KAT6A RASSF4 ERP29 TOB1 CTNND1 MINDY2 NPAS3 BRD4 RBM47 HSP90B1 SH3KBP1 MED12L NUP153 SERINC2 ISM2 HNRNPU SLC22A13 CNOT12 ZNF600 SNRNP200 EIF2B4 PIP4K2B SLC25A17 PRRT2 EEF2 RFC4 PLXNA3 PYGM METAP2 CSGALNACT1 TPO HSH2D EWSR1 AGAP2 MCM10 TPM1 CDH6 TBC1D32 ETF1 NVL SERINC4 ABCD3 CD47 ALOX15 DNER HDAC4 DLX3 CCDC43 KIF21A C1orf35 HUWE1 LARP1 PMFBP1 LYZL1 OVCH2 BEX3 PNISR PHF21B MIDEAS YAF2 NIPBL TPM2 BCL9L NQO1 PEBP1 SLC48A1 BAZ2A TSR1 DNAJA1 ABCA13 TAOK1 RSL1D1 RGMA PFKFB3 HNRNPUL2 HNRNPA1 SHTN1 DDX42 ARHGAP21 ZNF316 MZT2A BAZ1B MIIP NR5A1 OR10H1 HOMEZ PHOSPHO2 SERINC1 ZRANB2 BTBD16 ILF3 PSPC1 SAP25 BDH2 NDFIP2 LTK KIFBP RPL41 NR6A1 TFPT HBQ1 OLA1 HMGN3 MCUB BHLHE40 KCNK1 WNK1 CHIC1 MYO18A KANK2 DYNC1H1 CUL1 AGAP9 NCF2 GOLT1A SERTAD2 C4orf33 GLIPR1 MDC1 SLC7A8 RGS16 GNAS GNPTG THSD7A TSNAXIP1 TSPO HDAC7 SNRNP70 CHD6 PSME1 TMSB4X FREM2 FPGS KIAA1217 CLSPN SCYL1 SMAD2 HLA-DOA PQBP1 ATAD5 KCNMA1 BMS1 OPHN1 CYP20A1 ZNF114 RAD23B NOP2 ZNF777 ZNF778 NAP1L4 SGSM2 SLC2A3 DNAJB8 LACTB RAB12 PNKD YAP1 STOX1 TUFT1 PLPP1 PAIP2 ASPA LRPAP1 MDP1 HSPBAP1 HACD4 PFN4 TXNRD1 ACP6 PHF3 HSD17B10 EEF1G LYRM2 FZD9 EPHX2 NKX2-5 LOXL2 TTR FAAP20 ERC1 DNAJA2 LHFPL4 GPR160 ZNF697 GAST ANO7 NAB2 GK IL12RB2 PNN TRABD2A RETREG1 KCNE2 ARMC7 RIGI SLC16A1 AEBP2 F3 HSPA8 ROCK1 PILRB PTPRF ZFP36L1 TRIM28 CAMSAP2 RAB11FIP1 SMC3 UPF2 CEACAM19 FTH1 MYH10 RTN4 C1orf216 STC2 CPEB4 ARID2 PELI2 TRAP1 CYRIB AGAP1 CDC42BPG TPR SLC2A9 GTF3C3 TCERG1 TRIM25 ZNFX1 YBX3 FMNL2 RAMP1 YWHAE MAP1A MAP7D2 GPR161 N4BP2L2 LUC7L3 SETD5 ESF1 LAMC1 BEAN1 CIZ1 EIF2B1 ELF1 SYF2 TIMM17B USP35 PHPT1 CHTOP BTN2A1 PRP4K MKI67 FGF16 RAB8A ZBTB10 ZNF565 ARHGEF26 PLEKHA4 GNG12 KCNE5 PEAK1 UBXN4 PRPH TNFRSF21 HMX1 NTMT1 RPS6 GAL3ST1 NFAT5 RAP2B DPRX PVR PARL SCAF4 MTMR11 RPL26 BCLAF1 PBRM1 NAP1L1 TUBA1C EID3 BCORL1 TCAF1 TASP1 CSF3 SMC5 PSAP ITGB1 PTGES3 KIF13A DDX47 CCND1 EBNA1BP2 CDV3 SRSF3 GRID1 SH2D4A TNFSF11 LCMT1 PRR7 ETNK2 MAPKBP1 CPNE2 PRPF38B ZFHX3 CAMK2B C11orf87 GFM2 SNX14 APLNR ACSBG2 RNF145 POLR2E SLC44A4 CYB5R3 NLGN2 DRICH1 CENPE HNRNPC ACO1 CTBP2 MPRIP INPP5F PAF1 HAP1 CPSF4L RRP1B SNX31 KCNJ6 CYP26B1 GZF1 RBM17 SUMF2 HHEX PLEC SMIM8 ZFAT IMPG1 INPP5B ANPEP SLC10A1 HELLS ZNF326 CSPG5 VCPKMT SPACA6 GP6 PDIA4 SPATA31E1 EPPK1 DDX55 GCAT CRIM1 CEP295 TBC1D2 PEX1 VLDLR STYK1 LEP CACNB3 LMBR1L ZNF783 PPP1R27 EMILIN3 WSB2 FBXL18 RACK1 AATF TIMP3 SLC25A15 DOK7 SUPT16H TCF7L2 GTF2F1 STK38 CSE1L ASXL1 MPHOSPH8 RUVBL2 PCDHGC5 MED6 ZBTB7A FBXL14 ZKSCAN1 CALM3 PIK3CD RANGAP1 TAF15 RBM6 IGFL2 NUDCD3 CALHM2 RPS6KL1 SMU1 OTUD7B SP140L RGS6 SRP72 CELSR2 SLC3A2 IL17F CCDC117 FYB1 AHI1 LMO4 CLDN19 PBXIP1 THOC1 ARFGEF2 NFE2L2 MAST4 FOCAD UBE2H PXT1 RBMS2 F11R PPP1R10 AP3M1 YTHDF2 SIAH3 APBB2 KLHL25 PHIP ARL8B ZNF462 PRPF4 WFIKKN2 RAP2C ADAMTS12 OXSR1 PSTPIP2 ENO1 CTR9 PPP1R15B GPM6B SARNP MINK1 TIMM13 TNS3 CHRM1 RBM44 ABCC5 NKX1-1 PKNOX1 SEC63 NAPRT NOL10 DGKE UBN1 FRA10AC1 CALML5 NPM3 LDLR TRPV3 PAK1IP1 TMEM160 MASP2 KCTD4 ZNF691 TP53BP2 MFN2 GPR39 ST7L HEATR9 ZNF638 WDR12 ZNF133 FKBP4 ARGLU1 PELP1 GPR25 IGF2R TRAPPC9 CSNK1G2 SPACA4 THOC2 NEK9 GAB2 COQ10B SRSF10 MEAK7 RPLP2 PPME1 SPNS2 EIF5 GNA12 LBR HDHD3 MCMBP SLC52A1 MACF1 ZBED6 PALM2AKAP2 TRIM15 FAM50A PPP1R9B A2ML1 KRT78 PRRC2C EIF2B5 DLG5 MRPL24 STPG4 AKAP17A IQSEC2 CBR4 MYBPHL HNRNPK NDUFS5 TXNL4B DNALI1 VMP1 SMARCA4 HIC2 ZC3H13 MSI2 GPI RAD51 COX20 C11orf58 PRL TP53TG3D MNMIP1 AVIL RPL23 HNRNPA2B1 KPNA4 ARF1 EIF4G3 IL9R FSCN2 ZNF835 CDH1 ST13 SP3 PLCG1 ZNF704 ZMYND11 DYNC1LI1 IL4 ZNF292 MRFAP1 DERL2 STAC2 CDK9 EIF4G1 SF1 AAK1 NEMF WWC1 CLIP1 CA9 RNF227 DOCK9 ITIH2 CEBPE ANKHD1-EIF4EBP3 JDP2 CLTC PDCD7 ZBTB37 DYSF FGFR1OP2 FBXO28 PPP1R15A CTDSPL2 ARFGAP2 DDX21 ADAMTS6 PIH1D2 STS CPSF4 DHRS9 KLHL29 RAP2A GCNT2 MAPK11 CHCHD7 PLEKHO1 ATRX DOCK1 MICAL1 OGA TXN FANCB LAMP1 GRHL1 DEGS1 JMJD7 HPF1 STRBP NSUN7 XRCC3 ARRB1 CDK13 AHSA1 HMGN1 SYT1 CILP2 LTO1 CHADL RRM2B MYOC SRSF4 FAM9C IER3 XAGE2 IFFO1 FADS2 SCML4 FUT8 BASP1 USP50 ASAP1 ZC3H10 RERE CHD8 ELF4 R3HCC1 JMY ARHGAP11B PPARGC1A USF1 NACC1 LIN7B EIF3A GCC2 ITGB1BP2 P4HA3 DAPL1 UFSP1 NOM1 FAM131A RAB3GAP1 PTGER3 PDXK XRCC6 PILRA PHLDA1 SZT2 PACS1 VCL LIMS1 RAD52 ELOF1 CDH5 PPP1R12A TMEM41B GATAD2A PA2G4 SAFB TNFRSF10B BBLN DDX27 SPACA7 HDLBP C19orf47 NAPB BRF2 STAT6 NCOR2 ELOVL5 GPRC5A STAU1 NCOA3 SNORC SRSF5 ZMYM1 SERBP1 BBX ANO6 AGAP3 CD2AP PRKCD SULF2 RAB20 KAT14 CDRT15L2 SCGB1A1 AK5 JTB ZNF331 PROSER2 RBM25 TBX2 SH3BP5 NLRP7 SPATA16 IQSEC3 CLSTN1 PSMC1 EHMT2 TGIF1 RAD51B UBE2Q2 FN3KRP TRIML2 CD74 NFS1 HSPA5 TRIP13 BCAT1 OSBPL9 CCDC17 ENDOV ANKRD13C RHEB USP8 RARA ZFP14 CPZ VPS33A GLYATL3 RBM39 TUBGCP4 OSBPL3 CARS1 SPAG7 GOLGA4 FREM3 ENTREP2 NAXE HSPA12A MYO7A DCTN1 IDI2 LARP1B BMP7 MOV10 VSIR P4HTM TMF1 RAD54L COL17A1 SNX24 SEMA4A VIPR2 HSP90AA1 SLK CRTC3 TMEM132A LCT CELSR3 RNF44 MRPL23 UPF3A DNM1L CYP4F2 FAXDC2 RSPH4A DYNC2I1 PHYKPL FOSL2 HSP90AB1 RBM34 GJA5 CAB39 LAMB1 RANBP2 TFAP2C SOX5 KAZN SLC25A40 WSB1 CCAR1 ANK2 GSE1 EIF3G ABCB9 CTHRC1 LRCH4 KLHDC2 SRP14 PRAM1 DHX16 A4GALT USP10 FLNB TMEM40 PEG3 PBLD PRSS22 ITGAV DDX17 GRWD1 ZRANB1 QTRT1 MGLL VHLL GATA6 GNL3 NDUFB7 PRG4 NAA25 ZNF143 RGL4 TP53BP1 FEZ2 CCDC124 FNDC7 HOMER1 MYLK3 CHAMP1 CDC6 EPC1 PAX8 CCDC88C ANKRD11 MUC20 ZNRF4 NUCB1 HSPE1 CDH22 CPM ZBTB22 PXK ODC1 BCL6 WAPL BCO1 TBKBP1 BSX DHDH STAT1 CEP162 USP20 SUDS3 TMEM39B KDELR3 SDK2 KHDRBS1 TPRG1 TNRC6A SVOPL E2F5 TBX4 KTN1 BCLAF3 CTAGE6 LIMA1 BCL2L2-PABPN1 ITLN2 PRKCZ LUC7L2 PTCD1 JCAD TOPBP1 TMEM191C IFIH1 DNTTIP2 LYN KCNN1 ZNF468 UBXN6 VEGFA HYI PCOLCE2 EDAR BCCIP FOXI3 MTERF4 PPL PARP2 ZC3H15 CWC27 EBF1 SMARCC1 KDM4A NIBAN2 DYNC1LI2 CD2BP2 DENND5A UQCC2 CDC42EP4 UBE2F PDE6D GNL2 EIF4EBP3 VGLL1 TAF3 RAD23A TAB3 MLLT1 GSDME ELAVL3 PTBP3 TRIM24 AFDN ADGRF1 ATP5PO SDR16C5 CBX3 IGF2 SOX4 KSR1 NDEL1 CDK5R1 AGO3 SNX8 GRAMD2A KDM3B UQCC3 CKAP5 KCNJ13 GLS CALM2 SP100 PPP4C PSMD14 TLE3 TSSK6

Column: media-9.xls-1694_fRIP_m6A_Common_genes-m6A_only
Genes (495): OTP ZC3H18 PCARE FHL5 GPX2 LIN9 ADAMTS10 NES PJA2 ITPRIPL2 C6 IRF5 ZBTB14 IL2RG ALG6 PBDC1 IL4I1 CYP19A1 BATF MTREX MAP7 SPATA3 CCNI PROK2 RPA4 CCNJ SMARCE1 NUCKS1 FGF8 CREB3L1 KIF4A ATP5PF PASD1 OAZ1 GBX2 NUCB2 APCDD1L ARL3 CHRNA5 TMEM242 TPX2 PWWP2A SMARCA2 SLC5A1 BTLA SNRNP48 DGAT2L6 SNAPC3 SYT17 SLC26A7 RYBP TIPE3 DHCR7 ISY1 CCDC182 ANKRD12 SUSD5 FER TMC1 HNRNPF SSRP1 TMX4 SP110 TPM3 TMED10 GSTCD IL1R2 LRRC59 GYS2 AP1S2 IFIT1B POU4F3 UBA2 QKI AGXT2 KANK4 SPEF1 TSFM IFIT5 ASB7 PTN EIF2S1 VSIG10 GIGYF2 SNW1 MACO1 BRWD3 RSF1 MEX3C TSPYL1 LYSMD3 TRIM21 MYC REST COLEC12 LAS1L PHOSPHO1 TIMP4 WNT7A ANP32B ARHGEF38 FAM53A GNS FAP ADAT1 LY6H TTC8 WTIP VIPAS39 TIGD1 CNBP MAX MFGE8 BMP6 POLR2F TXNDC2 NFE2L1 ZFAND3 CCDC174 AMOT CDC26 PLEK2 TGFB2 SKA2 CENPF AKAP12 RTCB ILRUN RAB11FIP2 PLOD2 CASP6 ATG3 NECTIN3 VAPB MAL SCARA3 PCP2 ANKRD50 TRIM8 GRPEL2 PMVK SLC25A46 MMS22L IL31RA SLC6A12 PARP1 SQOR APOL6 DNAJC25-GNG10 UQCRB PLPBP RAB31 SNED1 RPL14 ETFDH SPTY2D1 ENPP6 ABLIM2 TMEM18 GARIN1B DNAJC15 CFDP1 ZNF652 C19orf33 C9orf78 MRPS14 ANP32E IFI27L1 FBXO5 HYKK MSN BMI1 CENPQ ABO MAGEE1 ASGR2 LASP1 XAGE1A NANS PCDHA1 YBX1 CHFR TRIM44 AQP9 BCAN LDLRAD3 CCR7 GNG10 TBX18 RBM20 LHFPL1 RALB AFAP1 HAPLN3 SLC6A4 PALLD CHRM2 POF1B AP3S2 ATXN10 DSE NR1I2 MED20 GSPT2 ITGB3BP ZCCHC9 RARS1 TRARG1 HMGXB4 FOXN3 MSH2 ARID1B ABCC8 AR POLR3G MFAP1 RPS24 RRS1 TXNDC12 TCEAL8 CDC34 TRMT10C FOXD4L5 EEA1 ZCRB1 CHM AP3B1 IL38 NBN SMS MTCL2 ZC2HC1B MAP4K4 TUBA3E VAMP5 MIX23 SNRPB EPB41L3 ACOT12 ZC3H12C SMUG1 TENT5D UBXN7 GLO1 PDZRN4 PPIG C9orf43 RDH14 RWDD1 TMEM128 SDC4 HTR5A VSIG4 PPP1R9A SPTBN1 NKAPD1 MISFA NCR3LG1 PDGFA RNF168 SLIRP BHLHE41 GBP3 FXYD4 DHDDS AFAP1L1 MYLK2 TRIM37 HTATSF1 LAPTM4B MEI1 TOM1 MSANTD3-TMEFF1 RBMXL1 KARS1 CREB1 ZNF836 PHGDH TTC1 WDR43 ATF6 ADORA2B PRRG3 WNT6 RBPJL SSB TOMM20L TSC2 UACA DYNLL2 LYAR CRTAP GOLM2 RHOU VIP ADHFE1 CBX1 GBP1 LNX1 SEC62 CDKL2 ARL15 APOL5 IL27RA DESI1 MRPS35 AGBL3 IRAG2 ZNF605 ZBTB7C TCEAL3 SSU72L1 CALD1 FBLN1 HDIP1 CLNS1A LRRC4 ZNF445 PTAFR SURF6 RNF144A ITIH5 EXOC6B MANSC4 FOXO4 CMSS1 TSPY1 SLC16A14 DHX36 L1TD1 PUS7 PLEKHG7 SYAP1 KDM5A SLC6A13 BTBD9 SULT6B1 FILIP1L TGM6 IFIT3 NUP62 OLFML2B KCNS3 HMGB3 BEX4 ZNF852 BLOC1S6 RERG EMX2 SAP18 PDHX ARFGAP3 CNOT2 TMEFF1 MAML1 RASSF8 H3-3A IFIT1 POLE3 LASP1NB TSLP RPS14 SLC45A3 PHEX RAB43 FAM194C AK2 TIMM17A POLR2B G3BP2 KNOP1 UBE2K RBM27 NDUFS4 LYPLAL1 EFHD1 MIS12 WARS2 FBLN2 ZC3H12B ARMC9 ACBD3 OR4D1 PEG10 OTUD6B TCEAL4 LAG3 ZRSR2 ADCYAP1 CCDC47 LIPC EPCAM CACYBP ZBTB24 NHERF2 OAS2 HAO2 WNT10A SLC10A4 APP PLCXD3 SPAG6 CDK5RAP2 SNTG2 FBL LDHB IRF2 SPMIP6 UBAC2 MTDH TBCA GM2A IMP4 KLHL32 SACK1A BIRC3 KIF3B DEFB115 NUDCD1 IREB2 MAD1L1 RSAD2 PRKAR1B CLMP ALKAL2 HIKESHI CTBS AK6 NSRP1 HAO1 CSTA GDF6 KCNK2 GPR50 HYLS1 SNRPF UFM1 PPID S100A14 OAS3 LIN28A OSGIN2 GBP2 ANP32A PTPA USH1C CCDC25 PALS1 PSIP1 INHBB ZNF619 FBXO22 TWSG1 ZBTB42 OAS1 SLC36A3 PACSIN2 MYL12B IGBP1 HOXC4 FAM209A PITX1 PUS3 RDX EED GPATCH8 UTP3 SAMHD1 CANX VAMP8 CARD8 KCNMB4 RFPL3 TENT5C IFIT2 ZSWIM9 DSP CNTF FRG1 CD96 CD44 PIP4K2A ARL4C CSNK2A1 BYSL ITGA2B SSX2IP RRP15 PPARG CCDC38 CORO2B ATP6V1D IL36RN CIBAR2 IL6ST
